Gene lists read by software from the paper's tables and supplementary files (Rummagene). Names were converted to human gene symbols, whatever the organism studied; row order is not kept.

Genes (10): TSC1, CYLD, CDKN1A, CDKN1C, PTEN, SMAD3, IRF1, CDKN1B, SMAD2, RB1
Column: v1.xml-Table_1-PredictedTarget

Paper: PMC2888768
